Paper: PMC7189068
Gene lists read by software from the paper's tables and supplementary files (Rummagene). Names were converted to human gene symbols, whatever the organism studied; row order is not kept.

Column: jgo-31-e28-s002.xls-jgo-31-e28-s002-Unnamed_2
Caption: significant differences in both paclitaxel and carboplatin chemoresistance and which we chose to verify (**Supplementary Table 2**)  Supplementary Table 1Upregulated proteins related to chemotherapy resistance in the paclitaxel/carboplatin group
Genes (6): CLU, HLA-A, NOTCH1, VTN, PTGS2, APOA1
